Paper: PMC5622537 (part 1 of 2)
Gene lists read by software from the paper's tables and supplementary files (Rummagene). Names were converted to human gene symbols, whatever the organism studied; row order is not kept.

Column: fgene-08-00129.nxml--Unnamed_1
Caption: ASD risk genes that is higher than expected (p < 0.05, hypergeometric test) (Table **4**)  Hub genes predicted in network proximity to ASD risk genes of three or more studies establish a significant number of interactions with ASD risk genesSRCTP53AKT1RHOAMAPK14HDAC3HSP90AA1APPHDAC1CDC42GRB2PRKACASOS1SMAD3PRKACBCBLPRKACGRHOBSOS2DNM2
Genes (20): AKT1 APP CBL CDC42 DNM2 GRB2 HDAC1 HDAC3 HSP90AA1 MAPK14 PRKACA PRKACB PRKACG RHOA RHOB SMAD3 SOS1 SOS2 SRC TP53

Column: Table2.XLSX-93genes-symbol
Caption: to SFARIhn0 genes, with high S and low pS (Figure 1A and Supplementary Table **2**)  Click here for additional data file
Genes (68): ACSL4 AKT1 ANK3 APLP2 ASH2L CACNA2D1 CACNB1 CACNG1 CACNG3 CAMK2B CAMK2G CBX5 CHL1 CNTN1 CNTN2 CNTN3 CNTN5 CNTN6 CNTNAP3 CTBP1 DLG3 DLGAP1 DNMT1 DSCAML1 EPB41 EPB41L3 FLRT3 FOXP4 GRIK3 HDAC1 HDAC3 HDAC5 HGSNAT HMGN5 HOMER3 KATNB1 KLHL17 KMT2D LRTOMT MANBA MECOM MKRN3 MYL7 NAGLU NFASC NHS NLGN2 NPAP1 PDZD7 PICK1 PRDM16 PRIMA1 QDPR RBBP5 SETD1A SHARPIN SMARCB1 SP4 SUPT16H TANC1 TLX3 TP53 WDR5 ZBTB14 ZFR2 ZHX1 ZNF219 ZNF669

Column: Table4.XLSX-string_gt_csv-symbol
Caption: related to at least one ASD risk gene list (Table 3 and Supplementary Table **4**)  Click here for additional data file
Genes (1754): A2M ABCA12 ABCA2 ABCC12 ABCC3 ABCC6 ABCC9 ABI3 ABI3BP ABR ACACB ACHE ACOT13 ACP1 ACP2 ACSL4 ACTA1 ACTB ACTG1 ACTL6A ACTL6B ACTR3 ACTR3B ACTR5 ACTR8 ACVR2A ACVR2B ADA ADAM33 ADAMTS2 ADAMTS8 ADAMTSL2 ADCY5 ADCY7 ADD1 ADGRL2 ADGRV1 ADNP ADSL AFG2A AFG2B AGAP1 AGR2 AGR3 AGT AGTR2 AHI1 AHSG AHSP AIPL1 AIRE AKAP9 AKT1 ALCAM ALDH1A1 ALDH1A2 ALDH1A3 ALDOA ALOXE3 ALYREF AMFR AMIGO1 AMN AMPD1 AMY2B ANK2 ANK3 ANKFN1 ANKRD11 ANKRD52 ANKS1A ANKS1B ANLN ANTXR1 ANXA1 ANXA7 AOX1 AP2A1 AP4M1 APBA2 APH1A APLP2 APOA2 APOB APOC3 APOF APOH APP AR ARHGAP10 ARHGAP11B ARHGAP45 ARHGAP6 ARHGAP9 ARHGDIA ARHGDIB ARHGDIG ARHGEF10L ARHGEF11 ARHGEF12 ARHGEF16 ARHGEF17 ARHGEF18 ARHGEF2 ARHGEF26 ARHGEF3 ARHGEF4 ARHGEF6 ARHGEF7 ARID1A ARID1B ARL13A ARL16 ARMC1 ARVCF ARX ASAH2 ASB1 ASB4 ASB7 ASF1A ASH1L ASH2L ASIC2 ASPSCR1 ASS1 ATAD2B ATL1 ATP23 ATP2B2 ATP2B4 ATP2C2 ATP5F1B ATP6AP1 ATRNL1 AUTS2 AWAT2 AXIN1 B3GAT1 B3GAT3 B4GALNT1 BAHCC1 BAIAP2 BANF1 BARX2 BAZ1B BAZ2A BCAN BCCIP BCKDHA BCKDK BCL11A BCL2L1 BCL7B BCL9 BCO1 BHLHA15 BHLHE22 BLID BLOC1S1 BLZF1 BMAL1 BMERB1 BMP1 BOLA2 BOLA2B BOLA3 BPNT2 BPTF BRAF BRCA2 BSG BTG3 BTN1A1 BTRC BUD23 C11orf68 C1QBP C3 CA2 CA6 CAB39 CABP1 CACNA1D CACNA1F CACNA1H CACNA1S CACNA2D1 CACNA2D3 CACNA2D4 CACNB1 CACNB2 CACNB3 CACNB4 CACNG1 CACNG3 CACNG6 CACNG8 CADPS2 CALB2 CALM1 CAMK2B CAMK2G CAMKK2 CAMKMT CAMTA1 CAND2 CAP2 CAPG CAPN10 CAPN7 CAPRIN2 CAPZA1 CATSPERD CAV1 CAVIN2 CBL CBLB CBLL1 CBLN1 CBX1 CBX5 CC2D1A CCDC14 CCDC141 CCDC40 CCDC8 CCND1 CCP110 CCR7 CCT4 CD151 CD2 CD248 CD4 CD40LG CD5 CD6 CD63 CD69 CD72 CDC42 CDC42BPB CDCA7L CDCP1 CDH1 CDH15 CDH17 CDH2 CDH23 CDH5 CDH6 CDHR2 CDIN1 CDIPT CDK2 CDK4 CDKL5 CELSR1 CEP164 CEP350 CEP76 CEP97 CERK CERS6 CETP CFAP251 CFAP263 CFAP70 CFAP74 CFB CFTR CGNL1 CHAT CHD1 CHD1L CHD2 CHD3 CHD6 CHD7 CHD8 CHEK1 CHEK2 CHKB CHL1 CHN2 CHPF CHPF2 CHRFAM7A CHRNA2 CHRNA3 CHRNA4 CHRNA5 CHRNA6 CHRNA9 CHRNB1 CHRNB2 CHRNB3 CHRNB4 CHRNE CHST10 CHST11 CHST13 CHST15 CHST3 CHST7 CHST8 CHSY1 CHSY3 CIB2 CIROZ CISH CIT CLCN2 CLDN5 CLTRN CLXN CMIP CNGB1 CNMD CNOT1 CNOT3 CNOT4 CNPY2 CNST CNTN1 CNTN2 CNTN3 CNTN4 CNTN5 CNTN6 CNTNAP1 CNTNAP2 CNTNAP3 CNTNAP4 CNTNAP5 COG4 COG6 COL12A1 COLGALT1 COMT COPS6 COQ10A COQ7 COQ8A COQ8B CORO1A COX6A1 CPEB2 CPEB4 CPLANE1 CPLX3 CPPED1 CPT1B CPT1C CREBBP CRIM1 CRKL CRLS1 CS CSF2RA CSGALNACT2 CSK CSMD1 CSNK1D CSPG4 CST1 CST2 CTBP1 CTCF CTDNEP1 CTDP1 CTDSP2 CTF1 CTLA4 CTNNB1 CTNND2 CTTNBP2 CUBN CUL1 CUL3 CUL5 CUL7 CUTA CUTC CUX1 CWF19L1 CXCL13 CYB5R3 CYP24A1 CYP26A1 CYP27B1 CYP7B1 DAB2 DAG1 DBR1 DCDC1 DCDC2 DCLK2 DCLK3 DCT DCUN1D4 DCXR DDHD2 DDIT3 DDR2 DDT DDX20 DDX3X DEAF1 DENND2B DENR DEPDC7 DERL1 DERL2 DERL3 DGCR2 DGCR6 DGCR6L DGCR8 DGKA DHCR7 DHODH DHTKD1 DHX35 DICER1 DIP2A DIPK2A DISC1 DKK1 DLAT DLG1 DLG3 DLG5 DLGAP1 DLGAP2 DMD DMPK DMRT1 DMRT3 DMXL1 DNAAF4 DNAH1 DNAH14 DNAH17 DNAH5 DNAH8 DNAH9 DNAI2 DNAJB9 DNAJC2 DNAJC21 DNAJC30 DNAJC5 DNAL1 DNALI1 DNM1 DNM2 DNMT1 DOC2A DOCK4 DOCK6 DOCK8 DOCK9 DPH6 DSC3 DSCAM DSCAML1 DSG3 DSP DTX3 DUSP3 DXO DYNC1LI1 DYNLL1 DYRK4 E2F1 EBAG9 ECT2 EEF1A2 EFR3A EHD2 EHHADH EHMT1 EID3 EIF2B5 EIF2D EIF4H ELAVL3 ELK1 ELMO3 ELMOD1 ELMOD2 ELMOD3 ELN EMB EMC4 EMD EMILIN1 EMSY ENPP6 EP300 EP400 EPB41 EPB41L1 EPB41L3 EPHA1 EPHA6 EPHA8 EPN1 EPS15 EPS8 EPS8L2 ERBB2 ERBB3 ERBB4 ERBIN ESR1 ESS2 ETS1 ETV7 EVC EVC2 EYA1 EYA2 EYA4 EYS F2R F7 FAAP100 FAAP20 FAF2 FAM161B FAM20B FAM50A FAM8A1 FAN1 FANCI FANCM FASN FAT1 FBH1 FBN1 FBXL20 FBXL6 FBXL7 FBXO10 FBXO42 FBXW9 FCRL4 FCRL5 FEZ2 FEZF2 FGD1 FGD2 FGD3 FGD4 FGFR3 FHL2 FIG4 FKBP1B FKBP6 FLNA FLNC FLRT3 FMN1 FMR1 FN1 FNBP1L FNBP4 FOS FOXD4 FOXJ1 FOXN1 FOXP1 FOXP2 FOXP4 FRYL FSCN2 FTSJ1 FYN FZD9 G6PD GABARAPL1 GABARAPL2 GABRA2 GABRA4 GABRA5 GABRB1 GABRB2 GABRD GABRG2 GABRR1 GABRR2 GAK GAL GALC GALNT9 GARIN6 GATA1 GATD3 GATM GBGT1 GCC2 GCFC2 GDF11 GDI1 GDI2 GHR GIGYF1 GJA1 GJB1 GJB6 GLI1 GLMN GLRA1 GLRA2 GLRB GLRX3 GLS2 GLUD1 GMEB2 GNA12 GNAS GNB4 GNE GNG13 GOLGA3 GORAB GPC1 GPC6 GPHN GPM6B GPR143 GPR180 GRB2 GRIA1 GRID2 GRIK1 GRIK2 GRIK3 GRIK5 GRIP1 GRK5 GRM7 GRM8 GSAP GSE1 GTF2IRD1 GTSF1 H2BC5 H3-3B H3-4 HBA1 HBA2 HBB HBD HBE1 HBG2 HBQ1 HCN2 HCN4 HDAC1 HDAC10 HDAC3 HDAC4 HDAC5 HDAC8 HDLBP HEATR4 HEATR6 HENMT1 HEPACAM HEPN1 HERC2 HGS HGSNAT HIRA HIRIP3 HMGN1 HMGN5 HNRNPF HOMER3 HOXA1 HOXB6 HRAS HSD17B6 HSP90AA1 HSP90AB1 HSP90B1 HSPA2 HSPB7 HSPB8 HTATIP2 HTT HUS1 HYKK ICA1 ICAM1 ICE2 ID1 IFT54 IGBP1 IGFBP2 IKBIP IKZF2 IKZF5 IL20RB IL23A IL2RA IL33R IL38 IL3RA ILF2 IMMP1L IMPA2 INA INCENP INHBE INO80B INPP5B INS IQGAP1 IQGAP2 IQGAP3 IRF2BPL ITFG1 ITGA2B ITGA5 ITGA7 ITPR1 ITSN2 IWS1 JAK2 JMJD1C JUN JUP KALRN KANK1 KANSL1 KANSL2 KAT2B KAT6A KAT8 KATNAL2 KATNB1 KCNA2 KCND2 KCNH8 KCNJ10 KCNJ11 KCNJ2 KCNJ8 KCNQ2 KCNQ3 KCNS1 KCNV2 KCTD13 KCTD20 KDM1A KDM6B KDR KHDRBS1 KIAA0319 KIAA0319L KIAA0753 KIF19 KIF24 KIFC1 KIRREL2 KIRREL3 KLF13 KLHL1 KLHL17 KLHL22 KLHL27 KLK4 KLKB1 KMT2A KMT2C KMT2D KMT2E KMT5A KMT5B KXD1 L3MBTL1 LACTB2 LAGE3 LAMA1 LAMA2 LAMA3 LAMB1 LAMB2 LAMB3 LAMC1 LAMC2 LAMC3 LATS2 LCK LDHB LEP LGALS1 LGALS3 LGALS4 LGI1 LIMK1 LLGL1 LMF2 LMX1B LOX LRAT LRFN4 LRIG3 LRP1 LRP8 LRRC30 LRRC4 LRRC66 LRRK1 LRTOMT LTBP1 LTBP3 LTBP4 LYPD3 LZTR1 MACROD2 MADD MAFG MAG MAGEL2 MALL MANBA MANF MAP2K3 MAP3K13 MAP4 MAP9 MAPK11 MAPK12 MAPK14 MAPK3 MAPK8 MAPK8IP2 MAPKAP1 MAPRE3 MAPT MARCHF11 MARCHF4 MARCHF6 MARCHF9 MAST2 MAZ MBD4 MBD6 MBP MBTPS1 MCAM MCF2 MCRS1 MDH1B MDM2 MDN1 MEAK7 MECOM MECP2 MED13L MED15 MED31 MEF2A MEF2C METTL27 METTL6 MFAP4 MGARP MIF4GD MINPP1 MIOX MIP MIS18A MIS18BP1 MITF MKI67 MKLN1 MKRN3 MLC1 MLX MLXIPL MMP1 MMP19 MMP20 MMP8 MN1 MOB3A MOB3B MOB3C MOB4 MOV10L1 MPDZ MPHOSPH6 MPHOSPH8 MPPED2 MRM3 MRPL12 MRTFB MST1R MSX1 MSX2 MTMR10 MTMR12 MTMR14 MTMR2 MTMR7 MTMR8 MTMR9 MTNR1A MTOR MTPN MTUS1 MUC16 MVP MYB MYBBP1A MYH10 MYH9 MYL12B MYL6 MYL7 MYLK MYO1A MYO1C MYOC MYOF MYT1 NAA15 NAA16 NAA20 NAA35 NAA38 NAA40 NAA50 NAA60 NAB2 NABP2 NACA NAGLU NAPRT NAV1 NAV2 NAXD NAXE NCAN NCAPD2 NCAPH2 NCK2 NCKAP1 NCOA2 NCOA6 NCOR1 NCOR2 NDN NDUFS4 NECAB3 NEFH NEFM NEK11 NEMP1 NET1 NF1 NFAM1 NFASC NFATC4 NFKBIA NFRKB NGF NHS NINL NIP7 NIPA1 NIPA2 NIPAL4 NIPBL NISCH NKX2-6 NLGN1 NLGN2 NLGN4X NLRX1 NMNAT2 NMRK1 NMRK2 NOMO3 NOTCH1 NOTCH3 NOTUM NPAP1 NPB NPFFR2 NPHP4 NPLOC4 NR0B2 NR2F1 NR4A2 NRCAM NRXN1 NRXN2 NSD1 NSF NSG1 NSUN2 NSUN7 NTSR1 NTSR2 NUAK1 NXPH1 NXPH4 OBI1 OBSCN OBSL1 OCA2 OLFM4 OPCML OPHN1 OPRL1 OR10P1 OR10Z1 OR11L1 OR4C12 OR52M1 OR5AC2 OR6C4 OR9K2 OS9 OTOA OTOG OXNAD1 OXTR P2RX4 P4HA1 P4HA2 P4HA3 P4HB PA2G4 PACS2 PADI4 PAEP PAIP2B PAK2 PAK4 PALM PAN2 PANX1 PANX2 PAPLN PARP9 PATJ PAX5 PCDH15 PCDH18 PCDH19 PCK2 PCNA PCNX1 PCOLCE PCOLCE2 PCSK4 PCTP PDCD1 PDE3A PDE6A PDE6G PDE9A PDHX PDIA6 PDZD7 PDZK1 PER1 PFKP PGLS PGM2 PGM5 PGS1 PHACTR1 PHF1 PHF11 PHF19 PHF2 PHF20 PHLPP1 PI4K2B PIBF1 PICK1 PIK3C2B PIK3CA PIK3R2 PIK3R5 PIKFYVE PIM3 PINX1 PIP4K2C PITPNM3 PITRM1 PIWIL4 PJA1 PKNOX1 PKNOX2 PKP3 PLA2G1B PLAA PLCB1 PLCB2 PLCD1 PLCD4 PLCG1 PLCZ1 PLEKHA8 PLEKHG5 PLEKHO1 PLOD2 PLOD3 PLXDC1 PLXNA4 PLXNB1 PLXNB2 PML PNKD PNLIPRP3 PNPLA4 PNPLA7 POGLUT2 POGZ POLE3 POLQ POTEB PPARGC1B PPFIA1 PPFIA3 PPM1D PPP1R12A PPP1R15B PPP1R16B PPP1R27 PPP1R3A PPP2CB PPP2R1B PPP2R2D PPP2R5A PPP2R5D PPP3CB PPP4C PPP4R4 PPP6R1 PPP6R3 PRB2 PRB4 PRCP PRDM10 PRDM16 PREX1 PRICKLE2 PRIM1 PRIMA1 PRKAB2 PRKACA PRKACB PRKACG PRKCA PRKCB PRKCZ PRKD1 PRKG1 PRKN PRKX PRMT2 PRMT5 PRMT9 PRPF31 PRPF39 PRPS1L1 PRRT2 PRSS12 PSEN1 PSIP1 PSMC2 PTEN PTGES PTGES3 PTGIS PTGR1 PTK2 PTK2B PTK7 PTPN11 PTPN13 PTPN4 PTPRG PTPRK PTPRZ1 PUM3 PXN PYCR1 PYHIN1 PYM1 QDPR QRICH1 R3HDM1 R3HDM2 RAB2A RAB39A RAB5A RAB5B RAB9B RAC2 RAC3 RAF1 RAI1 RALYL RANBP17 RANBP3L RAP1A RAPGEF4 RASD2 RASGRF2 RASGRP1 RASGRP2 RASGRP3 RBBP4 RBBP5 RBL2 RBM17 RBPMS2 RC3H1 RCBTB1 RCL1 RDH10 RDH14 RDH16 RDH5 REEP3 RELCH RELN REPS2 REST RETSAT RFC2 RFC3 RFC4 RFNG RFX2 RFX3 RFX8 RGS12 RGS19 RGS21 RGS22 RGS7 RHOA RHOB RHOBTB1 RHOD RHOF RHOG RHOJ RHOT1 RHOT2 RHOU RHOV RIC1 RIDA RIN2 RIN3 RIPPLY3 RLBP1 RNASE1 RNF121 RNF123 RNF126 RNF180 RNF185 RNF2 RNF213 RNF38 RNF41 RNH1 RNPEP ROBO1 ROCK2 ROS1 RPA1 RPE65 RPGR RPGRIP1 RPL10 RPL19 RPL41 RPLP0 RPS6KA3 RPUSD4 RSPH1 RTF1 RTN2 RTN4 RTN4R RTN4RL1 RUVBL1 RYR1 S1PR1 S1PR3 S1PR5 SACK1H SAFB SATB2 SBF1 SBSN SCARB2 SCD5 SCN1A SCN2A SCN5A SCO2 SCP2 SCRIB SDCBP SDR9C7 SEL1L SEL1L2 SELENOF SELENOM SELENON SELENOO SELENOS SELENOT SEM1 SEMA4B SEMA4G SEMA5A SEPSECS SEPTIN10 SEPTIN14 SEPTIN5 SEPTIN8 SERPINB8 SERPINC1 SERPIND1 SESN2 SETBP1 SETD1A SETD2 SETD7 SETDB1 SETDB2 SETMAR SF3B3 SFPQ SGSH SGSM3 SH2D3C SH3BGR SH3BGRL SH3KBP1 SH3PXD2B SH3YL1 SHANK1 SHANK2 SHARPIN SHC1 SHISA6 SHKBP1 SHMT2 SHOC2 SIGLEC1 SIGLEC6 SIN3A SIRT7 SKIC2 SLC10A3 SLC12A1 SLC15A1 SLC15A2 SLC15A3 SLC16A1 SLC16A3 SLC16A7 SLC16A8 SLC17A3 SLC18A1 SLC18B1 SLC19A2 SLC19A3 SLC1A1 SLC1A2 SLC22A9 SLC24A4 SLC24A5 SLC25A10 SLC25A17 SLC25A20 SLC26A5 SLC26A6 SLC2A9 SLC30A2 SLC30A3 SLC30A5 SLC35A2 SLC35B3 SLC39A1 SLC39A11 SLC39A12 SLC39A13 SLC39A2 SLC39A3 SLC39A4 SLC39A5 SLC39A6 SLC39A7 SLC39A8 SLC45A2 SLC4A7 SLC51A SLC51B SLC5A11 SLC5A4 SLC5A7 SLC6A1 SLC6A12 SLC6A13 SLC6A3 SLC7A3 SLC7A4 SLC7A7 SLC7A9 SLC9A3 SLC9A6 SLTM SMAD3 SMAD4 SMARCA1 SMARCA2 SMARCA5 SMARCB1 SMARCC1 SMARCD2 SMC3 SMCHD1 SMURF1 SMYD4 SNAP23 SNAP25 SNAP29 SNCA SND1 SNRK SNTA1 SNX13 SNX14 SNX9 SOCS3 SOCS6 SOD1 SOD2 SORBS2 SORL1 SOS1 SOS2 SOX5 SP4 SP7 SPAG16 SPAG17 SPAG6 SPG21 SPN SPP2 SPRY1 SPRYD7 SPTAN1 SPTB SPTBN5 SQOR SRBD1 SRC SREBF1 SRF SRGAP3 SRPRA SRPRB SS18 SSRP1 ST13 ST14 ST18 ST3GAL3 ST3GAL6 STAG2 STAG3 STARD4 STAT1 STAT2 STAT3 STAT6 STIL STK32B STK32C STK36 STK38 STRIP1 STUB1 STX10 STX1A STX1B STX3 STX4 STX6 STXBP1 STXBP3 STXBP5L SUCLA2 SUCLG2 SUMO1 SUOX SUPT16H SUPT5H SUPT6H SUV39H1 SV2B SVIL SYK SYNE1 SYNGAP1 SYNGR1 SYNJ2 SYP SYS1 SYT13 SYT7 SYVN1 TAC3 TAC4 TACC3 TAGLN TAMALIN TANC1 TANC2 TANGO6 TAOK2 TAOK3 TARBP2 TAS1R1 TAS1R2 TAS2R10 TAS2R3 TAS2R50 TBC1D20 TBC1D22A TBL1XR1 TBL2 TBX1 TBX18 TCF3 TCF7L1 TCF7L2 TDP2 TDRD1 TECPR1 TECTA TERB2 TERF2 TES TESC TESK1 TESK2 TET1 TFRC TGFB1 TGM3 THAP1 THAP11 THAP12 THAP7 THOC3 THRB TIAM1 TIAM2 TIMELESS TIMP1 TIPIN TJAP1 TJP1 TJP2 TLX2 TLX3 TMEM132D TMEM252 TMOD2 TMPRSS2 TMPRSS7 TNKS TNRC6B TNS3 TOP1 TOPORS TP53 TP53BP1 TP73 TPD52L2 TPK1 TRABD TRAF7 TRAK2 TRAPPC11 TRIO TRIP12 TRMT10B TRMT10C TRMT112 TRMT2A TRO TROAP TRPC6 TRPM1 TRPM3 TRPM5 TRPM7 TRRAP TSC1 TSC2 TSGA10 TSHZ2 TSKS TSN TSPAN1 TSPO TSR2 TSSC4 TSSK1B TSSK2 TTN TUBA1A TUBA4A TUBB2A TUBB2B TUBGCP6 TXNRD2 TYMP TYSND1 UACA UBAC1 UBB UBC UBE2G2 UBE2H UBE2I UBE2L3 UBE2M UBE3C UBIAD1 UBL4A UBQLN1 UFD1 UGGT1 UGT2B11 UGT2B28 UGT2B4 UIMC1 ULK1 UNC13A UNC13B UNC5C UNG UPF3B USH1C USH2A USP45 USP46 USP6NL USP7 UTRN VAC14 VAMP2 VAMP3 VAV2 VAV3 VCAN VCL VCP VCPIP1 VPS13B VPS39 VPS45 VTI1A VWCE WAC WAS WBP1L WDFY3 WDR26 WDR4 WDR5 WDR72 WHRN WNT11 XDH XIRP1 XPNPEP2 XPO5 XPO6 XRN1 XYLT1 YAP1 YARS1 YES1 YJEFN3 YKT6 YOD1 YPEL3 YTHDC2 ZAP70 ZBED4 ZBTB14 ZBTB18 ZC3H6 ZC3HAV1 ZDHHC13 ZDHHC17 ZDHHC23 ZDHHC8 ZFP69 ZFR2 ZHX1 ZKSCAN5 ZMYM1 ZMYM3 ZMYM4 ZMYM5 ZMYM6 ZMYND11 ZMYND19 ZNF219 ZNF292 ZNF335 ZNF385B ZNF420 ZNF451 ZNF467 ZNF483 ZNF569 ZNF638 ZNF669 ZNF674 ZNF692 ZNF804A ZNF83 ZNG1A ZNRD2 ZRANB3

Column: Table1.XLSX-Foglio1-symbol
Caption: gene's association with autism. In particular, genes are assigned to 7 categories (Supplementary Table **1**)  Click here for additional data file
Genes (544): ABAT ABCA10 ACHE ADA ADCY5 ADK ADNP ADORA2A ADRB2 ADSL AFF2 AFF4 AGAP1 AGBL4 AGMO AGTR2 AHI1 AKAP9 ALDH5A1 ALOX5AP AMPD1 ANK2 ANKRD11 ANXA1 APBA2 APC APH1A AR ARHGAP15 ARHGAP24 ARHGAP33 ARID1B ARNT2 ARX ASH1L ASMT ASS1 ASTN2 ASXL3 ATG7 ATP10A ATP2B2 ATRNL1 ATRX ATXN7 AUTS2 AVP AVPR1A BAIAP2 BCKDK BCL11A BCL2 BICDL1 BRAF BRCA2 BTAF1 C4B CA6 CACNA1C CACNA1D CACNA1F CACNA1G CACNA1H CACNA1I CACNA2D3 CACNB2 CADM1 CADPS2 CAMK4 CAMTA1 CAPN12 CAPRIN1 CC2D1A CCDC88C CCT4 CD44 CDC42BPB CDH10 CDH22 CDH8 CDH9 CDKL5 CEP41 CGNL1 CHD2 CHD7 CHD8 CHKB CHRNA7 CHST5 CIB2 CIBAR2 CIMAP1D CLSTN3 CLTCL1 CNR1 CNR2 CNTN4 CNTNAP2 CNTNAP4 CNTNAP5 COP1 CREBBP CSNK1D CTCF CTNNA3 CTNNB1 CTNND2 CTTNBP2 CUL3 CUL7 CX3CR1 CXCR3 CYP11B1 DAB1 DAPK1 DAPP1 DCTN5 DCUN1D1 DDX11 DDX3X DDX53 DEAF1 DHCR7 DIAPH3 DIP2A DIPK2A DISC1 DLGAP2 DLX1 DLX2 DLX6 DMD DMPK DMXL2 DNAJC19 DNER DNM1L DNMT3A DOCK1 DPP10 DPP4 DPP6 DPYD DRD3 DSCAM DST DYDC1 DYDC2 DYRK1A EFR3A EGR2 EHMT1 EIF4E EIF4EBP2 ELAVL3 ELP4 EML1 EMSY EN2 EPC2 EPHA6 EPHB6 ERBB4 ERBIN ERG ESR1 ESR2 ESRRB ETFB EXT1 F13A1 FABP3 FABP5 FABP7 FBN1 FBXO33 FBXO40 FEZF2 FGD1 FGFBP3 FHIT FLT1 FMR1 FOLH1 FOXG1 FOXP1 FOXP2 FRK FRMPD4 GABRA1 GABRA4 GABRB1 GABRB3 GABRQ GAD1 GADD45B GALNT13 GALNT14 GAP43 GAS2 GATM GIGYF1 GIGYF2 GLIS1 GLO1 GLRA2 GNA14 GNB1L GOLM2 GPC6 GPHN GPR139 GPR37 GPR85 GPX1 GRID2 GRIK2 GRIK4 GRIK5 GRIN1 GRIN2A GRIN2B GRIP1 GRM4 GRM7 GRM8 GRPR GSK3B GSTM1 GTF2I GUCY1A2 HDAC4 HEPACAM HLA-A HMGN1 HNRNPH2 HOXA1 HOXB1 HRAS HS3ST5 HSD11B1 HTR1B HTR2A HTR3A HTR3C HTR7 HYDIN ICA1 IL1R2 IL1RAPL1 IL1RAPL2 ILF2 IMMP2L INPP1 INTS6 IRF2BPL ITGA4 ITGB3 ITGB7 JAKMIP1 JMJD1C KAT2B KAT6A KATNAL2 KCNJ10 KCNMA1 KCNQ2 KCNQ3 KCNT1 KCTD13 KDM5B KDM6B KHDRBS2 KIAA1586 KIRREL3 KLC2 KMT2A KMT2C KMT2E KMT5B KRR1 LAMA1 LAMB1 LAMC3 LEP LMX1B LRFN5 LRP2 LRRC1 LZTS2 MACROD2 MAGED1 MAGEL2 MAL MAOA MAP2 MAPK1 MAPK3 MAPK8IP2 MARK1 MBD1 MBD3 MBD4 MBD5 MCPH1 MDGA2 MECP2 MED12 MED13L MEF2C MET MFRP MIB1 MNT MOCOS MRTFB MSN MSR1 MTF1 MTHFR MTOR MTR MTX2 MYH4 MYO16 MYO1A MYO9B MYT1L NAA15 NAALADL2 NBEA NCKAP1 NCKAP5 NCKAP5L NDUFA5 NEFL NEO1 NF1 NFIA NINL NIPBL NLGN1 NLGN3 NLGN4X NLGN4Y NOS1AP NOS2 NPAS2 NR3C2 NRCAM NRG1 NRP2 NRXN1 NRXN2 NRXN3 NSD1 NSMCE3 NTNG1 NTRK1 NTRK3 NUAK1 NXPH1 OPHN1 OPRM1 OR1C1 OR2M4 OR52M1 OTX1 OXTR P2RX4 P2RX5 PAFAH1B1 PARD3B PAX5 PAX6 PCDH10 PCDH15 PCDH19 PCDH9 PCDHGA11 PDE4B PDZD4 PECR PER1 PHF2 PIK3CG PIK3R2 PINX1 PITX1 PLCB1 PLCD1 PLN PLXNA4 POGZ PON1 PPP1R1B PPP1R3F PPP2R5D PREX1 PRICKLE1 PRICKLE2 PRKCB PRKD1 PRKN PRODH PSD3 PSMD10 PTCHD1 PTEN PTGS2 PTK7 PTPN11 PVALB PYHIN1 RAB39B RAI1 RANBP17 RAPGEF4 RB1CC1 RBFOX1 RBMS3 REEP3 RELN RGS7 RHOXF1 RIMS1 RIMS3 RNF135 ROBO1 ROBO2 RORA RPL10 RPS6KA2 RPS6KA3 SATB2 SCFD2 SCN1A SCN2A SCN4A SDC2 SEMA5A SETBP1 SETD2 SETD5 SETDB1 SETDB2 SEZ6L2 SGSH SGSM3 SH3KBP1 SHANK1 SHANK2 SHANK3 SLC12A5 SLC16A3 SLC16A7 SLC1A1 SLC1A2 SLC22A15 SLC25A12 SLC25A14 SLC25A24 SLC27A4 SLC30A5 SLC38A10 SLC4A10 SLC6A1 SLC6A3 SLC6A4 SLC6A8 SLC7A3 SLC9A6 SLC9A9 SMARCA2 SND1 SNTG2 SNX14 SOX5 SPAST SRRM4 ST7 STK39 STYK1 SUCLG2 SYN1 SYN3 SYNE1 SYNGAP1 SYT17 TAF1L TBC1D5 TBL1X TBL1XR1 TBR1 TBX1 TCF4 TCF7L2 TDO2 TERB2 TERF2 TGM3 TLK2 TMLHE TNIP2 TNRC6B TOMM20 TOP1 TPH2 TRIO TRIP12 TRPC6 TSC1 TSC2 TSN TSPAN7 TSPOAP1 TTN UBA6 UBE2H UBE3A UBE3B UBL7 UBR7 UPF2 UPF3B USP45 USP7 VASH1 VIL1 VLDLR VPS13B VSIG4 WAC WDFY3 WDR93 WNK3 WNT2 XIRP1 ZBTB20 ZMYND11 ZNF559 ZNF8 ZSWIM5
